Paper: PMC13533262
Source: Rummagene, which extracts columns of genes from supplementary tables. Genes are given as human symbols even where the study used another organism, and not in the table's order.

Column: SMLL-22-e74536-s001.pdf-2-Target
Genes (14): ABCC2, ALB, ASGR1, CDH5, CYP3A4, GLUL, HNF4A, ICAM1, PECAM1, SLC10A1, SLC2A2, SLCO2B1, TBP, YWHAZ
